Paper: PMC7106652 (part 2 of 2)
Gene lists read by software from the paper's tables and supplementary files (Rummagene). Names were converted to human gene symbols, whatever the organism studied; row order is not kept.

Column: 12864_2020_6684_MOESM2_ESM.xlsx-4_V1_V3_V5_ctrl-HEPG2_CTRL
Genes (269): ABLIM2, ACTL7A, ACTL8, ACTRT2, ADCY3, ADCY7, ADGRA2, ADTRP, ALAS2, ALOX12, ALOX5, ANGPTL2, ANKRD6, AP4B1, APBA1, APBB3, ARG1, ARL11, ARSF, ARSJ, ART5, ASB11, ATP10B, ATP5MGL, ATP6V1E2, AWAT2, B4GALT6, BGN, BPIFB1, C11orf42, C11orf87, C9, CACNG3, CALML6, CAPN14, CARMIL3, CATSPER1, CATSPERE, CCL24, CCNE2, CD101, CELSR3, CES5A, CFAP69, CHGA, CHRNA3, CHST4, CIMAP3, CLIC2, CMPK2, CNGA3, CNIH2, CNPY4, CNTD1, COL10A1, CSMD1, CSPG4, CSRP3, CYP46A1, CYP7A1, CYP7B1, DEFB128, DEFB136, DGKG, DLGAP1, DMBT1, DNAAF19, DNAH5, DNASE2B, DPPA4, DPRX, EFCAB8, EFR3B, EID1, ELAPOR1, EPHA5, EPHB1, ERICH6B, ERVFRD-1, FABP3, FAM43B, FBXO39, FCGR1A, FCHO2, FFAR4, FGD5, FGF10, FIBIN, FNDC1, FPR2, FTCDNL1, GAB3, GALNT9, GDF9, GIPR, GPR101, GPR12, GPR19, GRIA3, GRIP2, GSG1, GSTA3, HNRNPCL4, HOXD8, HSD17B6, HTATIP2, HTR3B, IFT43, IGFL3, IGSF23, IL31, INA, KBTBD12, KCNA4, KCNA7, KCNC4, KCND1, KCNK10, KCNK18, KCNQ5, KIF27, KIF4B, KIF5A, KLHL27, KRT20, KRT78, KRTAP20-1, KRTAP29-1, L3MBTL1, LBH, LCE6A, LCK, LCN10, LEP, LINS1, LNP1, LRFN1, LRRCC1, MAP3K15, MB21D2, MC4R, MCTP2, MFAP2, MFAP5, MICAL2, MKRN2OS, MORN5, MRM1, NAALAD2, NEK5, NIM1K, NMUR2, NOX3, NT5C1A, NYNRIN, ODF1, OR2S2, OR3A1, OR52E6, OR5A1, OR5AU1, OR5D14, OR6Y1, OR7G2, OR8B12, OSCP1, OTUD1, P4HA3, PAG1, PARVG, PBOV1, PCDHB4, PDE10A, PLEK, PLG, PLIN1, PLPP2, PNMA5, POPDC1, POPDC3, POU4F1, PPY, PRAMEF11, PRDM7, PRG2, PRR23B, PRR4, PRRX1, PRSS1, PSAPL1, PSG2, PSKH2, RASA2, RBM11, RHAG, RHBDL2, RNASE13, RUFY4, S1PR3, SCAND3, SCG5, SCNN1G, SCX, SERPINB2, SH3TC2, SHISAL1, SIDT1, SKAP1, SLC22A25, SLC2A12, SLC4A1, SLC7A4, SPACA6, SPACDR, SPHKAP, SPINK1, SPMIP6, SPRR2A, STAB2, STATH, STX11, SYCE2, SYN1, SYNC, TAAR5, TAAR8, TAS2R41, TBATA, TCEANC, TEX13B, TIAM2, TLX1, TM4SF18, TMCC2, TMEM17, TMEM252, TMEM74, TMIE, TP53AIP1, TPPP2, TREML4, TRIM6, TRIM67, TRPM6, TSHZ2, TSNAXIP1, TSPAN16, TSPAN5, TTC16, TTC39A, VAMP4, VANGL2, VAT1L, VSTM1, VWA2, WDPCP, WNT8B, ZAN, ZBTB12, ZFHX4, ZGRF1, ZNF229, ZNF469, ZNF583, ZNF624, ZNF669, ZNF705G, ZNF71, ZNF821

Column: 12864_2020_6684_MOESM2_ESM.xlsx-4_V1_V3_V5_ctrl-HEPG2_V1_HEPG2_V3
Genes (40): ACRBP, ADAMTS2, ADAMTS5, AGAP2, ATL1, CCL22, CDA, CFAP74, CLEC3B, CXorf51A, DCLK3, EBF3, EFNA3, FAM24A, GATA5, GLDN, GRAPL, INAFM1, IP6K3, JAKMIP2, LIPE, MFSD6L, MLLT11, MTLN, MTUS2, OR2H1, PCDH9, PDX1, PROKR1, RUNDC3A, SLC4A9, SMYD1, SPATA31E1, SPOCK3, SSX2B, TFAP2E, UPB1, WDR72, WFDC8, ZC2HC1B

Column: 12864_2020_6684_MOESM2_ESM.xlsx-4_V1_V3_V5_ctrl-HEPG2_V1_HEPG2_V5
Genes (21): ADAMTSL1, ADCK1, CD163L1, CLIC3, DTX1, FBP1, ITGA5, KLHDC7B, MPDZ, MYH14, NEURL1B, OSGEPL1, PPP1R37, PXYLP1, RADX, RIPK3, S100A7A, SELE, SLC6A15, TBKBP1, TRIM3

Column: 12864_2020_6684_MOESM2_ESM.xlsx-4_V1_V3_V5_ctrl-HEPG2_V3_HEPG2_V5
Genes (30): ACOD1, ASB13, CDC42EP3, DZANK1, FAAH2, FAM181B, FANK1, HOXD4, IHH, KATNAL2, LCN8, LCP1, LRRC14B, MSRB3, OR13A1, OR52B6, OR9Q2, PLAAT5, PLCL2, PRAM1, PRRX2, PTX4, REG3A, RSPH6A, SSTR1, TEX19, TRPM5, VPREB1, ZDBF2, ZNF549

Column: 12864_2020_6684_MOESM2_ESM.xlsx-4_V1_V3_V5_ctrl-HEPG2_V1_HEPG2_CTRL
Genes (162): AGPAT4, AMER2, ANKRD20A1, ANKRD55, APOD, ARHGAP36, ARHGEF33, ASMT, ATOH7, BAG1, BCLAF3, BMERB1, BTBD17, BTN1A1, C21orf140, C5orf34, CCDC136, CCDC40, CCL21, CD58, CDY2A, CFAP77, CHCHD6, CHRFAM7A, CHRNA1, CMTM5, CNTNAP1, CORO2B, CPA1, CPEB3, CRACD, CSPP1, CST8, CSTL1, CXCR5, CYB5D2, CYP27B1, CYP8B1, DIPK1C, DPT, ELF5, ENOX1, EPHA7, EPHB2, EPHX2, EPYC, ESRRG, EXOC3L4, FAM180A, FASLG, FASTKD3, FATE1, FBLN2, FCER1G, FCRL4, GALNT5, GBP2, GHRHR, GJB6, GJD4, GPCPD1, GPR179, GRM2, GSTA5, HAO2, HARBI1, HEY2, HMGCLL1, HRG, HS6ST3, IDI2, IFNA14, IGFBPL1, IGFL4, IL37, INSM2, IQCH, ITGA8, KBTBD8, KCNB1, KCNE1, KIF21B, KIR2DS5, KLLN, KRTAP5-9, LCP2, LIAS, LIG4, LYZL1, MAPK8IP1, MOV10L1, MS4A18, MYH11, MYMK, NAP1L5, NMBR, NOS1, NPAS4, NTN5, ODAD4, OGFRL1, OPRM1, OR10S1, OR1N2, OR2G2, OR2J2, OR4N2, P2RX2, PAQR5, PDE4DIP, POTEB, PPP1R3F, PRM1, PSG1, PTGER3, PTPRJ, RAB30, RHOJ, RIPOR2, RSKR, SDK1, SEL1L3, SEMA5A, SGPP2, SLC14A2, SLC22A7, SLC9A4, SLITRK1, SLN, SMIM2, SOS2, SOSTDC1, SP7, SPICE1, STK16, STMN2, TAAR9, TAGLN3, TGFB2, TMEM270, TMEM38A, TMEM44, TNFSF14, TNFSF4, TRIM49C, TRIM5, TRIM66, TTBK1, TTC21A, TTF1, TTLL1, TUBGCP6, VCAN, VSTM5, ZNF185, ZNF20, ZNF324, ZNF416, ZNF425, ZNF470, ZNF578, ZNF786

Column: 12864_2020_6684_MOESM2_ESM.xlsx-4_V1_V3_V5_ctrl-HEPG2_V3_HEPG2_CTRL
Genes (96): AFAP1L1, ALKAL2, ALPI, APCS, ARHGDIG, ARMCX1, ARRDC5, C16orf90, C21orf58, C2orf78, CATSPERB, CCDC70, CCL1, CCT8L2, CEACAM16, CFAP96, CFHR4, CILP, CKMT1B, CLCNKB, CRB1, CRYBB3, DEFB113, DNAAF8, DNAI2, DNER, DRD1, EDDM3A, EFNA5, FAM167A, FAM78B, FANCG, FCGR2B, GAGE1, GAS2L2, HAND1, HBG2, HBQ1, HECTD2, HSFX1, IGDCC4, IL5RA, IQCF2, KIF17, KRT15, LILRA4, LKAAEAR1, LRFN3, LRRC75A, LYPD3, MCHR1, MON1A, MRPS31, MSX1, MYO7B, MZB1, NR4A2, OIT3, OPRD1, OR2M5, PADI6, PDE10A, PNMA8A, POLR3GL, POU6F1, PRDM14, RDH12, SBK2, SLC12A9, SLC25A21, SLC25A41, SLC26A9, SLC8A2, SOWAHA, SPACA5, SPACA5B, SRY, STAMBPL1, SYT17, TAS1R2, TBL1Y, TGFB3, TLR9, TMEM212, TMEM225B, TMEM244, TMEM72, TMPRSS7, TRIM55, TRMT9B, TRPM8, TSNARE1, UCMA, WNT7A, XKR4, ZNF541

Column: 12864_2020_6684_MOESM2_ESM.xlsx-4_V1_V3_V5_ctrl-HEPG2_V5_HEPG2_CTRL
Genes (104): ACAD10, ADHFE1, AGXT2, ALDH3B2, ALPK2, ASMTL, ASTE1, ATRX, B3GNT4, C18orf54, C3orf18, CCDC121, CCDC146, CCDC18, CDKL5, CFAP276, CFAP90, CLPSL2, COL24A1, CYP4A11, DCAF4L1, DNAJB13, DRC9, DTWD1, DYNC2LI1, ERC2, FAM76B, FBXO32, FBXO43, G2E3, GABRR1, GKAP1, GLS2, GP2, GPIHBP1, GRIA1, H1-1, HAPLN3, IL2RA, IL36R, IL9, IMMP1L, IRF1, IRX5, JHY, KALRN, KCNIP2, KCNJ13, KIAA1328, KRT32, LGALS12, LGI3, LIN9, LIX1, MITF, NR5A2, NRDE2, NRN1, OLFM4, OR2M4, OR4M2, OR52L1, OR52N2, OR9I1, OVOL2, OXCT1, PHTF2, PIK3R3, PLA2G3, PPM1E, PRELID2, PRIMPOL, PRY2, PTPRC, QRFPR, RAB28, RAG2, RASIP1, RASSF1, RHPN1, RTN1, SGSM3, SH2B2, SKIDA1, SLC24A3, SOX6, SPACA9, STOX2, SVEP1, TBX21, TMEM67, TNNT3, TRAPPC13, TTC33, UMODL1, VIPR1, VPS50, XPA, ZIK1, ZNF165, ZNF18, ZNF32, ZNF439, ZNF586

Column: 12864_2020_6684_MOESM2_ESM.xlsx-4_V1_V3_V5_ctrl-HEPG2_V1_HEPG2_V3_HEPG2_V5
Genes (26): APOBR, ASPG, BEGAIN, CCDC187, CLEC2D, DMRT1, EPHA8, GPR137B, JAML, LPAR3, LRRC8E, MAPK4, MMP23B, NPY4R, PDE1C, PDE4C, PRR9, RTN4IP1, SPMAP1, TAS2R3, TNF, TREML2, TRIM21, ZIC4, ZNF619, ZSCAN20

Column: 12864_2020_6684_MOESM2_ESM.xlsx-4_V1_V3_V5_ctrl-HEPG2_V1_HEPG2_V3_HEPG2_CTRL
Genes (206): ACSM6, ALDH8A1, ANGPTL7, ANKK1, ANXA8L1, ARMS2, ARPP21, ATP6V1G2, AUTS2, AWAT1, B3GAT1, BEND3, BEST1, BMP7, BMP8A, BORCS6, BRINP2, BST1, C15orf40, C22orf15, C5AR2, CALCB, CARD11, CCL13, CCRL2, CD1C, CDH11, CDH17, CDH23, CDKL4, CDRT15L2, CETN1, CFAP126, CFAP157, CFAP61, CITED1, CLDN18, CLEC4F, CNKSR1, CREB3L1, CRHR1, CRYGD, CST2, CYBB, CYP2C9, CYSLTR2, DEFB108B, DSCAML1, DSE, DSG4, DSPP, DUOX2, DUSP28, DYNLT4, ELMO1, ELOA2, ELSPBP1, ENDOD1, ENDOU, EPHA1, EPS8L1, ERICH5, EXOC3L2, EXOC8, EYA1, FAM120B, FAM131C, FAM221A, FAM221B, FBLN5, FCER2, FGF17, FGFBP1, FIGNL2, FNDC9, FOXI3, FRG2, GAGE4, GIMAP6, GJA1, GOLGA6L22, GPAT2, GPR119, GPRIN2, H1-7, HBM, HLA-DQB1, HLA-DRB5, HOXB13, IGFN1, ILDR1, INKA1, INSC, INTU, ITGBL1, KASH5, KIF26B, KRT72, KRTAP6-2, LAMA1, LCE2C, LCE3E, LILRA6, LSMEM1, M1AP, MAF, MAGEB17, MAS1L, MESP2, MGARP, MGLL, MID1, MLANA, MUC1, MX1, MYBPC2, MYOM1, NACAD, NALF1, NAT8, NCAM1, NFATC1, NHERF4, NIBAN3, NIPAL2, NME3, NOS2, NR2E3, OLFML1, OLFML2B, OPN4, OPN5, OPTC, OR10G3, OR10H4, OR11H7, OR1F1, OR2V1, OR6Q1, PAGE5, PALD1, PATL2, PCDH18, PDE1B, PDGFD, PGLYRP2, PINLYP, PLA2G4D, PLEK2, PRDM13, PRDM8, PRELID3A, PROK2, PRSS2, PRSS36, PRTN3, PSG11, PTGIS, RIBC2, RNF222, RNF39, RORC, SCGB2B2, SEC14L6, SHISA7, SLC12A8, SLC25A53, SLC35E4, SLC44A2, SMIM22, SMPD1, SPANXB1, SPATA12, SYTL3, TBX15, TDRD10, TECTB, TENM3, THRSP, TIGD3, TM6SF1, TMC1, TMC3, TMEM131L, TMEM163, TMEM187, TRPC7, TRPM3, TSPAN2, TTC6, TTPA, UBASH3A, UPK1B, UROC1, USP17L3, USP26, VASH2, VCAM1, XIRP1, ZBTB16, ZBTB22, ZBTB3, ZNF488, ZNF879, ZPBP, ZPBP2

Column: 12864_2020_6684_MOESM2_ESM.xlsx-4_V1_V3_V5_ctrl-HEPG2_V1_HEPG2_V5_HEPG2_CTRL
Genes (349): AARS2, ABRA, ACER3, ACSL6, ADAMTS4, ADD3, ADPRM, AGO4, AGTPBP1, AKAP10, AKAP7, ALKBH8, ANKRD26, ARGFX, ARHGEF3, ARID3C, ARK2C, ATCAY, AVPR1A, AZI2, BAAT, BBS5, BCAS1, BFSP1, BORCS7, BSPRY, BST2, C1QL2, C1orf53, C8G, CAB39L, CACNA1G, CACNA1I, CACNG7, CCDC112, CCDC157, CCDC51, CCKAR, CD247, CD83, CDH20, CDK20, CEP162, CEP290, CEP295, CEP44, CEP57L1, CFAP221, CFAP36, CFC1, CH25H, CHIC2, CHRDL2, CIITA, CIMAP1A, CISH, CLDN10, CLDN16, CLDN24, CLEC19A, CLMB, CLRN3, CNDP1, CNST, COL12A1, COL22A1, CPLX4, CRACR2A, CRCT1, CREBRF, CROT, CSRNP2, CSTA, CTSE, CXCL1, DAZ2, DCDC2B, DCUN1D2, DDIAS, DEFB115, DEPDC5, DISP1, DNAAF2, DNAJC14, DNAJC18, DNAJC27, DTNB, DUS4L, DUSP10, EAF2, EBLN2, EED, EEPD1, EFCAB11, ELF4, ELFN1, ELMOD3, ENTPD3, ENTPD5, ERCC6L2, ERI1, ESCO2, F13A1, FAM133B, FAM161B, FAM162B, FAM185A, FAM217A, FBXO45, FER1L6, FNDC8, FNTA, FOXE1, FOXL1, GABRB3, GAGE12D, GAGE12G, GAGE12H, GALNT13, GANC, GAPDHS, GCFC2, GDPGP1, GMFG, GNGT2, GOLGA8K, GOLGA8R, GORAB, GPLD1, GPR37L1, GPR68, GRAMD1B, GRAP, GRB14, GRIA2, H2AC15, H4C9, HBB, HDGFL3, HIP1, HIRIP3, HMCN2, HMX3, HOXA5, HSD3B2, HSF2BP, HSPA6, HTR4, HVCN1, HYLS1, IDNK, IFT38, IFT80, IFT81, IGFLR1, IKZF1, IMPACT, INAFM2, IRS1, ITGB1BP1, ITPR1, KATNBL1, KCNIP3, KCNMB4, KHDC1, KHDRBS3, KIRREL1, KLHL7, KLHL9, KPNA5, KPNA7, KRABD2, KRABD5, KRIT1, KRT13, KRT28, KRT80, KRTAP1-1, KRTAP7-1, LAMA2, LAMA3, LELP1, LFNG, LHPP, LIPG, LMCD1, LRRN4, LRTOMT, LYG2, LYPD8, LYSET, MASTL, MBOAT4, MC2R, METTL6, MINDY2, MINDY3, MMP2, MMP24, MOGAT1, MORN2, MRGPRX1, MS4A1, MSC, MSH5, MSN, MTM1, MTX3, MVB12A, MXRA5, MYF5, MYLK4, MYO6, MYRFL, NAPEPLD, NBEAL1, NEDD4, NKX2-3, NPPA, NRIP2, NUDCD2, NUP133, NUTM2B, OAZ3, OPRL1, OR1B1, OR4A15, OR4C12, OR51G2, OR5A2, OR5I1, OSBP2, OSR1, OTUD7B, PDGFA, PDGFRA, PDGFRB, PLA2G1B, POC5, PRKACB, PRPF18, PUS7, PUS7L, RAB23, RBIS, RBPMS2, RCHY1, RESP18, RFX4, RIPPLY3, RNASE6, RNF152, RNF186, RNF212, RNPC3, RTL8B, RTP1, RUNDC3B, RUSC2, RXFP3, SCLT1, SDHAF4, SELENON, SEMG1, SERTAD1, SETDB2, SIGLECL1, SKAP2, SLC25A35, SLC26A2, SLC26A3, SLC5A1, SLC6A19, SNAP25, SORBS3, SOX17, SP100, SPAG1, SPATA31C2, SPATA4, SPATA6, SPC25, SPDYE4, STAC3, STK17B, SWI5, SWSAP1, SYNE3, TAF1B, TAF4B, TAOK3, TATDN3, TBC1D10C, TBL1XR1, TEKT1, TEX36, TEX46, THAP3, THAP5, THAP9, TM4SF4, TMEM132D, TMEM255A, TNFAIP8, TPTE, TRABD2A, TRAPPC2, TRIM16, TRIM49B, TRIM52, TRIM54, TRIM65, TRIML1, TRPM1, TSGA10, TSPO2, TTLL6, TYW1, UPF3B, UQCRHL, USF1, USP17L1, USP17L10, USP43, VAV3, VPS13D, WDR5B, WNT2, ZBTB4, ZFP3, ZFP30, ZIC5, ZNF181, ZNF223, ZNF248, ZNF296, ZNF30, ZNF343, ZNF483, ZNF563, ZNF565, ZNF620, ZNF681, ZNF728, ZNF805, ZNF83, ZNF888, ZSCAN31, ZSWIM6

Column: 12864_2020_6684_MOESM2_ESM.xlsx-4_V1_V3_V5_ctrl-HEPG2_V3_HEPG2_V5_HEPG2_CTRL
Genes (117): ABCA13, ADRB3, ADSS1, ANKRD44, AOC2, APCDD1, ARMH1, ATG9B, BPIFA3, BRSK2, C1orf87, C22orf31, CARD9, CATSPERQ, CCDC85A, CDC50B, CLDN3, CNPY1, CNTN1, CPSF4, CRYBG2, CYP26B1, DAND5, DEFB105B, DNAAF3, DPF3, DYNC2H1, EN2, EPB42, F2RL2, FAM110A, FAM114A2, FAM13C, FRMD6, FYB1, FZD8, GALNT17, GAS2L1, GGN, GHRL, GJC2, GLIS2, GPR88, HDHD5, HPDL, HS3ST4, IER5, IGSF9, IL12RB1, IL21, INTS5, IQCE, ITGAL, ITGB2, JAKMIP1, KRT33B, LTA, MAP1LC3A, MAPK15, MAPK8IP2, MLNR, MYH2, MZF1, NEFL, NOD1, NPAS1, OBP2A, ODF4, OLR1, OR1J1, OR52B4, OR6T1, PACSIN1, PARD6A, PCDHGC3, PCLO, PELI3, PLSCR3, POU5F1B, PRY, PSPN, RAB40A, RBP2, RCVRN, RHOV, RIMBP3, RPL10L, RUNX3, SELPLG, SH2D1A, SH3GL2, SHISA4, SIN3B, SIRT6, SIX3, SLC26A4, SLC35F4, SLC5A5, SPANXC, SPRR2B, SPRY3, STAC2, SYNJ1, SYNPO2L, TESK2, TMEM150B, TMEM168, TMEM196, TMEM210, TMEM25, TNNC2, UNC13C, VILL, WDR97, WNT11, ZNF493, ZNF558

Column: 12864_2020_6684_MOESM2_ESM.xlsx-4_V1_V3_V5_ctrl-HEPG2_V1
Genes (93): ACTL6B, ADGRF4, ANKRD24, APBB1, ATP13A5, B3GAT2, BECN2, C10orf62, CALHM5, CD109, CDH1, CLC, CLDN2, CMKLR2, COL8A2, COLEC12, CRB2, CYP2A13, CYP3A7, DOCK9, ETNPPL, FABP7, FAM107A, FAM151B, FAM209A, FANCD2OS, FAT2, FIBCD1, FOXD3, GAB2, GARIN3, GPC4, GPR143, GRM7, HSD3B1, IL3, ITGA9, KCNJ3, KCNMB2, KCNQ4, LILRB2, LINGO2, LPAR1, MMP10, MUC21, MYOF, MYPOP, NPAS3, NPY2R, OR1J4, OR52D1, OR9A2, PALM3, PAX2, PCDH20, PDE8B, PEBP4, PLAUR, PRAMEF18, PTGDR, RFTN1, RIPPLY1, RPS4Y2, RRAGD, RUFY3, SFTPA1, SLC15A1, SLC39A2, SMARCA2, SORCS3, SOX21, SRGAP3, SSX5, SYT9, TACR2, TAF1A, TAS2R10, TCP11, TCP11L1, TFPI2, THAP10, TM4SF19, TMEM31, TMPRSS5, TP73, TRIM51, TRPV4, TTLL9, WNT5A, YPEL2, ZCCHC18, ZNF835, ZP2

Column: 12864_2020_6684_MOESM2_ESM.xlsx-4_V1_V3_V5_ctrl-HEPG2_V3
Genes (115): A3GALT2, AADACL3, ABCA8, ACTL10, ADGRL3, ADPRH, ANO2, AP3B2, ASB5, ATP6V0D2, B4GALNT2, BHLHE40, C19orf38, C3orf62, CA2, CABP1, CAV1, CAVIN4, CCDC154, CCR8, CDKL3, CHRNB3, CLEC4C, CLSTN2, CRYBA2, CX3CR1, CYP2A6, CYRIA, DENND2D, DLG4, DNAH17, DPYSL4, EMP1, EPX, EVA1B, EZHIP, FBXL7, FHOD3, FILIP1, FLT4, FREM2, GFRA1, GNG12, GRID2IP, GRIN2D, GRM8, HABP2, IFNA8, IGSF3, KCNN3, KEL, KLF4, KLK13, KRTAP21-1, KY, LGI4, LILRB3, LRP1B, LRRC4C, LRRC72, LY6G5C, LYPD1, MAB21L1, MAP1LC3C, MAP3K6, MMP11, MUCL1, NDP, NRROS, NSG1, OR1K1, OR2F1, OR4K13, OVGP1, P4HTM, PDK4, PHEX, PHKG1, PLAC8L1, PLSCR2, PRDM5, PRR23A, PRSS22, PRSS54, PSG9, PTPRT, PURG, RHCE, RNF157, RTL3, RXFP4, S1PR4, SAA2, SCRT1, SIPA1, SLC18A1, SNTG1, SPMIP3, SPRR3, STOML3, TCEAL3, TDRD6, TESMIN, TLR4, TRIL, TRIM29, TRIM63, TYRP1, VEGFD, WFDC1, XPNPEP2, ZNF582, ZNF705B, ZNF862, ZXDB

Column: 12864_2020_6684_MOESM2_ESM.xlsx-12_table_HEPG2V1_V3_V5_notCTRL-ID
Genes (25): APOBR, ASPG, BEGAIN, CCDC187, CLEC2D, DMRT1, EPHA8, GPR137B, LPAR3, LRRC8E, MAPK4, MMP23B, NPY4R, PDE1C, PDE4C, PRR9, RTN4IP1, SPMAP1, TAS2R3, TNF, TREML2, TRIM21, ZIC4, ZNF619, ZSCAN20

Column: 12864_2020_6684_MOESM2_ESM.xlsx-15_centrimo_down_hepg2v5-motif_alt_id
Genes (17): CDX1, HOXA10, HOXA13, HOXB13, HOXD13, KLF14, KLF16, KLF5, MEF2A, POU5F1B, SP1, SP2, SP3, SP4, SP8, TBP, TFDP1

Column: 12864_2020_6684_MOESM2_ESM.xlsx-19_top20_centrimo-Unnamed_1
Genes (8): HOXA13, HOXB13, HOXD13, KLF16, NFYB, SP2, SP3, TBP

Column: 12864_2020_6684_MOESM2_ESM.xlsx-19_top20_centrimo-Unnamed_7
Genes (9): HOXA13, HOXB13, HOXD13, KLF14, KLF16, KLF5, SP1, SP2, TBP

Column: 12864_2020_6684_MOESM2_ESM.xlsx-19_top20_centrimo-Unnamed_10
Genes (7): CDX1, HOXA13, HOXD13, KLF16, SP1, SP2, TBP

Column: 12864_2020_6684_MOESM2_ESM.xlsx-19_top20_centrimo-Unnamed_13
Genes (6): HOXA10, HOXA13, HOXB13, HOXD13, KLF5, TBP

Column: 12864_2020_6684_MOESM2_ESM.xlsx-19_top20_centrimo-Unnamed_16
Genes (7): HOXA13, HOXB13, HOXD13, KLF5, SP1, SP2, TBP
